Paper: PMC4743919
Gene lists read by software from the paper's tables and supplementary files (Rummagene). Names were converted to human gene symbols, whatever the organism studied; row order is not kept.

Column: pgen.1005843.s012.xlsx-1_2_3_4-Unnamed_2
Caption: suppressor genes that were scored by visual inspection as either strong, medium or weak (**S1 Table**)  List of candidates identified in the SGA screen.(XLSX)  Click here for additional data file
Genes (23): H1-0, CLIC1, C4A, MSH5, MAB21L3, TWF1, C6, ARHGEF15, F8, F12, C3, C12orf57, USE1, C7, DIO3, F9, PRB3, CENPX, ENPP3, F7, CD80, F5, HSPB8
